Paper: PMC11018522
Gene lists read by software from the paper's tables and supplementary files (Rummagene). Names were converted to human gene symbols, whatever the organism studied; row order is not kept.

Column: 41588_2024_1702_MOESM4_ESM.xlsx-Table_S5-Table_S5_Multi-state_eQTL_presented_in_Figure_4_with_the_mashR_posterior_effect_estimates_for_each_cell_type
Genes (2044): VPS26B BAIAP2L1 PPP6R3 TCN2 ACP2 LIMCH1 CRYBG3 NDRG2 GPRC5C CFAP126 MNDA TLR2 FOXN2 RNASEH2C MBP HLA-DMA MAP2K2 NHERF1 TCIRG1 GLIPR1 ANKRD39 NGDN MYO9B SELENON HLA-DRB1 RSRC2 LRTOMT GALC TBC1D5 NAPSA B3GALT4 WTAP NUB1 DNASE2 LAMTOR1 CDC42EP1 STX7 FHOD1 DNAI1 UTP6 SLC25A11 ELOA DGUOK ERLIN1 KLK10 LHPP MAN1A2 PAICS SDC4 CIRSR RSPRY1 PLEKHM1 CSNK1G2 AZGP1 TAF6 SRRM1 C1GALT1 EIF3B CXCL2 DBNL TSPAN8 ABCE1 REV3L SCNN1B NARF SLC36A4 PACSIN2 STK10 PTTG1 AMDHD2 SART1 GINM1 EIF2B3 CLN8 PTPRF HNRNPC ANXA3 SAXO4 ARRB1 MLX RRM2B STOX1 EIF4G2 NCK1 TMC5 AP2A2 SYNE2 PCNP CFH RBX1 GTF2H3 MPZL2 PLS1 HNRNPDL ZDHHC1 CES1 MAPK1 POLR3H PLEK CTNNA1 REX1BD COL1A1 TACC1 LILRA5 TMEM45A UBAP2 FAM89A NME4 CD302 WDR26 TMEM70 SGPL1 PPA1 HEATR5B THUMPD3 IRF7 PTPRB RASSF4 ABHD2 PLPP3 ACP5 UROD CRELD2 GSTP1 C6orf62 IGFBP5 SCAMP4 EIF2AK1 UBL3 PRAM1 C5AR1 NDUFV3 TMEM184B FES PLAUR RBPMS COXFA4L3 CCT8 ZDHHC16 CAB39 RAB31 KIF1B VPS13A AGER MACC1 HBP1 CLOCK KDM1B SLC25A38 PTPRC COIL RIN2 RGS16 WBP1L CCT7 FAM32A KIF27 CCDC91 KCNE1 DENND1B HDGFL3 TRIP6 ARL8B HMGN2 RSPH14 TBC1D14 AKR1C1 BTBD10 SREK1 NUP107 MIF4GD TNFRSF1A R3HDM4 MT1F ANXA6 SMAP1 CDK17 PLCB2 IFNGR2 TARBP2 AKIP1 CCNI AQP5 ANKRD66 TRA2B BCL6 KCNMA1 SSRP1 TLE4 METAP1 CD33 PRDX1 DYNC1LI2 PRADC1 YWHAG FSAF1 ACSL3 UBXN11 PEG10 GSTA4 RASAL2 DNAH5 PPP1R18 TMCO1 RHOBTB2 CTSB WIF1 MED30 ITGB1BP1 RNASE1 SNX24 MUC5B HMCES GNA13 ZNF106 SPCS1 DYNLL1 SMARCA4 CLIP1 PIK3R3 TNPO3 TMEM38B TLE5 PHYH VWA3B ETS2 CRK STX2 SLC25A4 ELAC2 TERF2IP LPXN LRRC47 DAPK1 TGIF1 NAGPA NR4A1 CD300LF S100A12 PEX14 MGP TMEM256 SF1 AFDN LAT2 HILPDA ENG EVI5 SERINC2 ARIH1 GSTA2 AFTPH NKG7 CLEC2B NCKAP1 CLCN3 GPX3 MKNK1 SURF2 LSM4 CCDC125 LSP1 SFTPA1 CAMTA1 SFTA2 RIF1 IFI27L1 NQO1 ADAM17 CCDC80 GYPC CFL2 TSPAN4 DNAL1 CNIH1 KLHDC9 GPRIN3 PRKCI LRIF1 SLC7A5 DRC10 TSPAN1 CRYZL1 BACE2 TM2D3 AP1G2 ZMPSTE24 NDUFA8 CRLS1 SMPD1 MGAT1 LARP4B TMA7 NDUFAB1 TMPRSS2 TAF10 MAFF SERPINB6 CISH DGLUCY PDCL SAP30BP TTN NEK5 SSR1 GLTP IRF3 NKAPD1 PFKFB3 SLC31A1 FAM174A S100A10 NSF MALSU1 TMEM179B HSPD1 BRWD1 APPL2 HEXB RDX VWA1 IFT54 TAGAP C10orf95 PEX11B CD247 GNS CABCOCO1 CD52 CDKN2A ERCC3 ATP5PB NFIB TBC1D7 RGCC SNF8 AKNA TMEM170A ARPIN FAABTP ALDH16A1 LMO2 LMBRD1 CAPSL PRKCE TFPI UQCC4 RFC2 NF1 SIPA1L1 PRF1 H3-3B LAIR1 BSG WARS1 WASHC3 EID1 CFAP157 FAM221A ACYP2 BRD2 MAP6 MED4 PPIG RNASEH1 ATG12 CYP27A1 SNX7 PFDN6 NPEPPS UBE2Q2 CASP1 PIH1D2 SLC11A1 P4HTM APH1B PSMB4 MFAP1 CCDC12 APTX CRYBG1 LST1 FSTL1 POLD2 TUBB4B SELENBP1 IRF1 TNNI2 SYNCRIP DMXL2 DCUN1D1 UBALD2 PDLIM4 NECTIN2 LDLRAD4 PRDX2 GIMAP7 GBA1 SUPT4H1 RBM7 SERPINF1 ECD CLEC4E PRKAG1 C9orf72 LMCD1 MACROH2A1 DUSP1 CAV1 ECRG4 COX16 NCOA1 CXCL16 TMEM160 CCL18 DHCR24 JUN VAPA PDCD6IP GGT5 CCDC66 PRDM1 TMEM263 RSPH9 STARD3NL MKKS GAK ARRDC4 CSF1 SUGT1 PRKACA CCDC180 CNBP GSDMD MAFB RBM5 POLE4 MYO1E ACVR1B FARS2 TADA3 HSPA8 CRTAC1 RUSC1 SMIM7 CCP110 LILRB4 ZNF770 SLC39A10 DYNC2LI1 SLC25A13 VAMP3 PGD ID2 ITPR1 MFSD1 MTHFD2L IQCB1 SLCO2A1 SYNGR2 C1orf122 OSBPL1A CLK3 ADD3 RPA2 A4GALT RHPN2 MED24 RHOBTB3 EMC10 HMGN3 IER5 CRIP2 MFSD6 SFT2D1 JAK1 MICOS10 MYO1G NMRAL1 AIDA GLRX2 UBQLN1 MAP1LC3B KIAA0232 PARP1 PYROXD1 STAT3 GPN3 CFAP210 MACROD2 ATP5F1C GLIS3 OAS2 NEBL RPA1 NSD3 ARPC3 FRMD4B SH3BP4 NUBP2 MLLT10 ST6GAL1 APOE YPEL5 MON1B SLC25A24 IMMT PAIP1 SPATA33 ARL6IP5 WASHC2A NOP10 SQSTM1 CLEC4A KRT8 CCDC174 CCT5 KIAA0930 FHAD1 POLR2I BIN1 COPS6 PLXNB1 CKB RFTN1 NDUFAF6 SNX6 STK17A DUSP23 KLF6 HAVCR2 GLIPR2 KPNA6 SUCO MLPH ADAM8 PYGB CSTPP1 RHOB SLC38A1 CGN TMEM123 SPAG8 ATP1A1 TRIM47 HMOX2 RSBN1L CETN3 GPX4 ANKRD54 ZFP36L1 PTPN6 HTATIP2 CASP8 XRN2 ADAM10 UBR2 LMAN2 VAMP8 DCP2 SCGB3A1 GUSB CTBP2 PSD3 VPS36 PEAK1 CDC37 LMO4 CCL5 OPTN MFGE8 ATR YARS1 APOD LNPEP IVNS1ABP SLC12A7 FDPS PIK3R1 MECOM ATXN2 ANK3 TMEM138 ZMYM5 MVB12A TMBIM4 C3 RNF220 UACA FLII ABI3BP FAM168B DMBT1 TBC1D2 LSM3 MAP3K1 WDR11 DNAH6 HK2 PARVB SPSB1 GPS2 PLIN2 ROGDI NFKB1 IFT43 RAB22A FADS1 COMMD2 RUFY3 ISCA2 MAP1B PDCD4 HBEGF SORL1 DZIP3 LDHB SNRNP200 PNKP DNAH10 CBX1 SAR1A YTHDF1 TMEM154 FILIP1L COQ9 CYP1B1 STAB1 POLK CDK11B CORO1B PRKCSH STARD10 RAMP2 TAOK1 OTULINL TJP1 HDDC2 TOMM5 SF3A3 SELENOS ARF6 MT1X GBP1 SCP2 STK3 SNX2 ZMYND11 MORC3 PARVA DNAJC19 RAD9A SNX3 LACTB IST1 TAX1BP3 C1orf87 TSC22D1 LRRC59 CLEC12A SPATA18 CFAP251 ADK SPOCK2 KRT15 TRAPPC12 EHD4 VEZT RPS6KA5 SFXN3 ST6GALNAC1 VPS13C TCIM TTC21A SCGB2A1 POLR1F GMPPB ARHGAP24 H6PD PTPN18 TTC39B CSNK1E SLCO2B1 DIMT1 FCGR2A WHAMM IFT88 WFDC2 LKAAEAR1 ZNHIT1 CD320 DNAJB6 PIGX KRR1 MAPKAP1 COX17 CD38 GTF2H1 NUPR1 SURF6 EBNA1BP2 MYCBP GPBP1L1 EIF2B2 CCDC88C ANKRD28 SLC31A2 ALYREF CAMK1 HK3 CAPRIN1 SH3GLB2 NCF2 DYNLT2B COQ8B USF2 SLC39A6 MARF1 IFITM2 SPAG9 MYO5C DCAF7 OGDH ZNF800 APOC1 PDCD2 MYH14 AK7 GIT2 MOSPD3 POLR2K CSRP1 KIF19 PBX1 RB1 CALCRL FLNB TPT1 IVD COA1 NCF1 PLAU ENOSF1 CD37 TDRD3 MGAT2 STK33 HSPA1A ERICH3 BST2 TSEN54 METTL23 KAT6A SNAPIN TP53BP2 TM6SF1 BIRC3 NDRG1 RGS1 UBE2B EIF2AK2 FBP1 SLC19A2 SEMA4D DNAJC1 NRGN RNF145 MED13L ATP6V0E2 DRC11 COX7A2L KIAA0040 SPIDR TM9SF2 SORD CCND1 RHOT1 COLEC12 RNF168 BTG3 UBE2D1 S100A14 SPAG1 SKIC8 MPC1 HNRNPH3 PAWR C1D MXD1 S100A4 TNS1 ZNF487 SH3BGRL3 UCHL5 POLR2L VMO1 YPEL3 HLA-DOA CD58 TMEM259 EMC7 GPR183 UNC50 NUFIP2 CTSC VPS53 SNRNP35 DDX5 PCF11 GGCX TDG SREK1IP1 LAMP3 PHF11 GPATCH2L THBS1 ANKRD44 QPCT PBRM1 ZCRB1 NFIA GBP2 GLMP DOCK5 CAPG EFEMP1 CMTM3 MAP9 ADGRF5 ASS1 CFAP77 DENND6B NDEL1 USE1 TLE3 USP36 FN3K EFCAB14 RDH14 TTYH3 RSRC1 ERVK3-1 GUCD1 PRPF38A ASGR1 KATNBL1 ARL14EP IFI16 CKS1B ATP6V0B NUDT1 GNAS NLRP1 DCPH1 LTC4S TAF1B TPM1 BNIP3 CEP164 RSPH1 FASTK CBR1 DDX60L CMIP TPBG PMAIP1 RAPGEF1 TST CMTM8 METTL21A FARSB ZNF503 TMEM87A NPEPL1 DNAL4 ACAA2 CBX6 FAM81B SPAG17 PHLDA2 TSR1 ZFAND2B CFAP43 KRAS ADRB2 DPY30 DOCK10 HIGD2A USP10 PSPC1 SLC12A6 SPG11 SEC11C NBL1 PARP8 GALNT11 EFCAB12 SAMM50 MPLKIP BRD4 IL18 UPF3A NLRP3 TMEM67 CDK13 NCOA4 ZBED11 SLA SRP9 CLPTM1L CLEC10A RPP25L NCOA2 CHCHD7 RUFY1 SLC35A4 PHPT1 CBLB ZNF581 SLC71A2 NAGK MAP3K5 ROS1 MPPE1 NIP7 AGR2 SRPK2 HSP90B1 SSBP1 RESF1 FGL2 CBX3 RCSD1 RPAP3 PPIE SNAPC1 LIMS2 AKR1C3 HADH TRIP13 PLEKHA5 TXNRD1 PRDX5 ID4 SOCS1 ZC3H18 CCR1 TMEM230 SPATA13 UBXN10 DMXL1 GSN CCDC137 PRR14 TMEM214 EVL CLIC6 NISCH ENTPD1 PTPA CUL2 NAXE SUMO3 PPP2R3C NUDT22 SEC23B H1-0 WDR38 SCAF4 CD47 MFSD11 SFTPB TEN1 LCN2 MTFR1L REL CASP7 HCAR2 BRAT1 CD36 PARP6 TMEM232 FANK1 TMEM208 YBX1 LGALS2 SPPL3 FIG4 ERRFI1 IL1RN REEP4 CFAP221 LAMC2 SRP14 DPM2 NAMPT AKAP13 ARFIP2 AKR1C2 OGFRL1 TTLL10 MSLN BHLHE40 UQCC3 DDX17 EPS8 SH3BP2 TNFSF13B RSL1D1 LGALS3 TMEM50A NFKBIZ CLDN1 ARPC2 ARL4C NTAN1 DTNBP1 PJA2 OAZ1 SELENOM TP53INP1 BLTP1 SF3A1 AAGAB TSN GALNT3 SIGIRR N4BP2L2 FPR1 TPST1 DDX50 TFF3 EPHX1 DHRS4 HAUS2 NBPF14 JMJD8 NME5 VIM C16orf89 MAD1L1 RHEB CHD1L CGGBP1 FIP1L1 CSNK1D MLEC REEP3 MYO1B ST8SIA4 SMG5 RXYLT1 HLA-DRA PALLD CLDN18 HIF1A COX6A1 IFI44 MAP4K4 OCEL1 LPCAT1 CCDC33 SUDS3 SMC6 LRPAP1 TBC1D1 LARP7 OSGEP ST3GAL1 SGCE MTRFR WDR82 ALOX5 DPEP2 PRSS8 HDAC5 SIRPB1 CMTM6 NAPG SCD API5 STK32C NTMT1 UNC119 YWHAZ OMA1 RHOG MEGF9 MRTFB CENPX PELO LRP10 C11orf96 NAIP CFAP70 INSIG1 FCGR2B MYL12A DYNC1LI1 TM4SF1 PCYT2 LRRFIP2 GSTZ1 FCGRT METAP2 KIF16B TBC1D9 GNPAT TES HS3ST1 MGST2 FAM13A MANF C1QB TBC1D23 BUD31 VCP CIMIP6 MAP1S ARID4A TP53BP1 HOOK2 CIAO2A CPNE3 TMEM97 CYBRD1 NHSL3 SLC16A10 CADPS2 CSTA ST3GAL5 ST13 THEMIS2 IMPA2 LAPTM4A TBC1D10A GTF3A CYP4X1 DMAP1 TRIM27 NELFB COX20 HSD17B11 CRIPT CRYM LRRFIP1 FKBP4 CYBC1 STAT6 HUS1 RBBP8 TBC1D8 COPB1 ADISSP ARFGAP3 CLTA TM9SF1 RUVBL1 KCTD20 SLC44A2 SUSD2 CARS2 GCC2 TPP2 CIMAP3 PIM3 ACADM DHX9 EIF4B CD164 MAP3K4 HAGHL CAMK1D ANKRD26 PLEKHO2 OCIAD2 ZFAND3 RNF139 RSL24D1 NUCB1 SPNS1 HMGB2 DPP3 CLEC14A CALCOCO2 CPM CHCHD6 LSG1 PTPN13 SLC66A2 CCAR2 CD84 CRELD1 TRAF7 ATIC SIL1 ZNF644 RAB27B CHCHD2 SLC2A3 BSDC1 VDAC3 NELFA TIMCC IARS2 BCKDHA MLH1 SUPT7L PLA2G10 GDI2 ANAPC4 TOMM34 IFT57 BCAM AGFG1 MAPK1IP1L IRAK4 SNRPD2 AZI2 NOP53 STAMBP AHI1 RAB5C DRC2 TSLIG3C CLDN3 TMEM11 ARHGAP9 PCGF1 C20orf96 AGTPBP1 ITGA4 DENND5A DDX6 ACKR3 GTF2H5 TRAPPC8 LYN ORMDL3 SLC25A1 CHRAC1 ABCF1 CD48 IFT38 EIF4A3 COMT TEKT2 MSRA AK9 CSE1L RAD23A EML4 CMTM7 LAMP1 RNF4 TXLNA TECR PER2 TMEM69 KIF5B NFIL3 TSPAN13 SCPEP1 PFKL ETFB NME3 SLC8B1 ITGAL ZKSCAN1 XRCC1 PDLIM3 GGH KCNJ15 HSD17B6 EPN1 ALPL SPRY1 PTBP3 GIPC1 ATP2C1 THUMPD1 EIF6 CDC42EP3 SBNO2 ZDHHC21 MCUR1 RP9 GEM LRRC41 ALDH7A1 CHCHD1 STX4 CD82 C1orf174 COMTD1 HNRNPU ANXA4 ABHD11 TBC1D10C BPTF SRSF5 SLC52A2 VTI1B TMEM87B BNIP3L GM2A MUC16 RIPK2 DECR1 ADAMTS1 GET4 TMEM167B NEK1 PROM1 CD55 RRP12 CSNK1G3 GLDN TSPAN15 HM13 CFAP44 ANAPC7 TIMP3 CNOT8 MDP1 BID RASGRP2 CTSA PPIL2 KDM7A CAPZA1 EDEM3 MS4A7 POLR2A CDC25B PDE4D GALNS PITRM1 IPO7 SYK CLIP4 FLRT3 LRRC26 ORMDL1 GANAB CEACAM6 ST14 FIBP RAD50 STX10 GADD45B ABO PPIL4 DYNLRB1 UFC1 ATP11A HPS1 CFAP276 PIP ABCC3 SNX29 CTR9 YIPF2 PSAP MANBA MDH1 ICAM2 LRRIQ1 EVA1C DPYSL2 XRCC5 TMEM131 ZNF302 KDSR SF3A2 STEAP3 GIMAP4 CTBS SEPHS2 CALML4 ELAPOR1 NRBF2 CEBPB CAVIN2 PLPP1 HIBADH ITM2B IGF2BP2 PCM1 ARL6IP1 PDLIM7 PERP NDUFA2 ATP9B CD59 ALDH3A2 NUDT8 RHOF SAA1 CLEC7A PMM2 SLC35E3 FLOT1 CSF3R ALDH1A1 ZBTB16 RNF14 SOCS6 SNX17 FARP1 SNRPB IKZF1 CACNA2D2 PAPSS1 CST3 HMGN1 SPATS2L ME2 PRR13 ATE1 EMB ZEB2 CCNT1 EPAS1 SEMA4B BAG3 TMEM176B MESD KLC1 IGFLR1 SPEF1 WIPI1 CTNNBL1 RNMT PLTP PHAX HACD1 TMUB2 CSTB C3AR1 HMGN4 RETREG2 RIIAD1 SRP72 GOLGB1 LMNA EXOSC6 ODAD4 XBP1 WASHC4 PFN2 SECISBP2L NMT1 SIKE1 CHTF8 BCL9L SZRD1 ARID4B CCDC57 CMAS MNAT1 FLI1 LUC7L2 FOS DNAJB13 MTMR2 BTG2 CCDC74B IL32 SPTLC2 VPS41 CCDC24 CHD6 HIP1 NEK6 VEZF1 TSPO MYO9A RMC1 HERPUD1 SNAP23 UBTF PSMF1 CYB5A PI4KA BICD2 RERE PARP9 STT3B WDR6 C11orf97 YIF1A IDI1 TIPARP ATG16L2 EFNA1 GABARAPL1 MCEMP1 SELENOW EHF CIAO2B QDPR SELENOT LIMD2 TGM2 CTSD CREBZF TICAM1 EMCN GKN2 UGP2 KMT2C MTSS1 QTRT1 HSPH1 GMIP LYST U2AF2 GRK6 CAPN8 LRRC34 KXD1 COMMD6 MCM7 CLDN7 DIP2A ELF2 FAM53C PPP1R42 TYROBP LDAF1 SDCCAG8 MX1 COMMD9 MYO1F SMG7 MOK TRIM4 TNFRSF12A TMED5 MPZL1 PFDN4 STXBP2 RHOU ZNF24 SCNM1 CHMP5 POLDIP3 PLAC8 EFHD2 DNAJA1 ABHD12 ATP5PD KDM2B ZCCHC9 FOXN3 UMAD1 RETREG1 LSM10 ATP2C2 TMEM176A TMED10 CERT1 HMGXB3 VPS37C ATP6V1E1 SHTN1 PANK2 PTGES3 MCM5 SNCA PDE8A PIN1 ARHGEF3 EFR3A CDHR3 DHRS3 TOGARAM2 LTV1 KLF3 ALDH3A1 ZFP36L2 SOCS3 ANTXR2 LIPA FABP6 DSC2 SNRNP25 RANBP2 FAM174C SYT8 SIDT2 IGFBP2 PKIB PEX2 CCDC82 ALDH9A1 ITCH RAC2 EHD1 ABRACL RECQL ANKRD65 CD53 AIF1 RAB32 SLC30A9 GOLM1 STN1 JUP SNX27 SPEF2 PATL1 MAL2 RELA ARPC5L GNB4 DEF8 RALA TIGAR TARS1 TRAPPC3 ILKAP USP53 ATP5MJ HERC4 PROCR MFF TMEM33 EPCAM P4HA2 NDUFB10 METRN PLD3 ELOVL5 ENY2 IMP4 C7orf57 COQ5 KBTBD2 DST METTL9 CDC42BPA POR SLPI YWHAB NDUFA10 STING1 SERPINF2 SYTL3 FHL2 F3 BTG1 COQ2 GNPDA1 TTC39C PRMT2 CFAP141 BOD1 RNF11 UBC ITGB3BP RILPL2 NABP2 TSGA10 MBD4 VPS35 PHACTR2 LXN KANSL1 TTC21B USP14 C22orf15 TACSTD2 C11orf98 CFAP95 EGR1 KIF1C TANC2 ALG8 NUP98 TMED1 STMN1 PSMD6 SMIM20 ZNF706 UBE2L3 DLD KIF2A SLX9 DUSP18 S100A13 SLC34A2 HSD3B7 SEC61A1 NFKBIA SFSWAP PRRG4 PDIA4 C6orf120 ARMC3 MTHFS TOLLIP SGK3 JAZF1 DCDC2B TMEM126B HDHD3 NMD3 ZC2HC1A JPT1 PYGL OXSR1 LPIN1 FYB1 NOTCH2 PICK1 ZNF609 CORO2A TRIM29 THEM4 BST1 EI24 GLO1 LLGL2 PDK4 WASHC5 CD74 URM1 RRN3 SELL USP8 SETD7 DDAH2 CALD1 CST7 TSEN15 CFAP97 ADA2 ZNF267 ARL4A LAPTM5 FN1 TSTD1 GSAP SPA17 HSD11B1L PHACTR1 FAF1 RAB2A WASHC1 DNAI3 CRACDL LUC7L3 STK17B LCP2 RNPEP FKBP1A CNOT6L TUBA1A GOLGA4 TKT MAPK10 CHIC2 FAM204A SLIRP DOCK8 NOP14 TRMT10C PHYKPL DDIT4 HRH2 SCYL1 ITPKC RELCH IQGAP1 PAGR1 SIRPA SEC63 PRP4K EIF4H RYK MED8 BCAS2 PID1 CARD16 SERPINA1 AGO2 AKR1B1 DYNLT5 C1orf162 TOMM40 BTAF1 FLVCR2 ATF7IP2 SRGN NFIX ASRGL1 KDM6B STIP1 PSMA5 DSP LAP3 TUT7 ZNF331 CUL1 UQCR11 AGTRAP HMGCR FBXW9 SH3YL1 CDH5 CST6 CPLANE1 RPS6KA1 ARHGAP1 FAM110A NEDD9 PEX39 FRA10AC1 IRF6 NDUFC2 PKIG AGAP3 FAM111A SLU7 CNN2 MTHFD2 POLR3K SNRPN NIBAN1 A2M PARP12 LGALS1 DUSP11 CNDP2 CD163 IRF5 KPNA4 YTHDC2 DVL3 SPTBN1 CH25H CAPZA2 BCL10 NAAA SRSF1 RDH11 RNF146 OSCAR DPYD NSUN2 EIF3A SDHAF3 SPON2 EP400 WBP1 SNX14 MTRF1L NRP2 TMEM223 TIMM8B BSCL2 MOB4 INTS10 JAML VGLL4 DNAJC30 PLEKHA2 SERPING1 CCN1 IGFBP3 RPRD2 WDR74 NEU1 TVP23B NAP1L4 ANKRD12 GRK3 TFPT NPDC1 ARFRP1 HNRNPAB CCDC90B PON2 CKLF LIAT1 ETFA CCDC32 TSPAN14 MED15 GMPR2 DYNLT1 BRAF PTDSS1 CTCF CHST11 EXOC4 ZNF791 TMC4 SDSL VSTM2L SERPINE1 RBBP6 WDR36 PFDN5 BBX HACD3 SUCLG1 S100A2 DHRS1 PIAS1 APOBR GOLGA7 ATP1B3 TMOD3 WRAP53 PTAR1 TENT5A ACSL5 TXN RTCA PEMT RNASET2 FBXO9 ASL AIG1 SERPINB1 ACTL6A PABPC4 CCDC25 DDRGK1 LTA4H NDUFAF2 PLEKHB2 PPIC RAMP3 SKAP2 CLTB ERF CCDC28A RAB25 SLC66A3 AHCY COQ7 NNMT DBI HPS4 VPS29 TCERG1 HELZ ATF7IP IQGAP2 FGD2 RAB34 MAN2B2 ELL2 NIT1 WLS CTSW IL1R1 NSMCE4A RSF1 GSR ANKRD36C CDK4 PPP1R9B RCOR1 ATG3 MAN1B1 CCT3 CD276 SMYD2 ANP32E LMO3 PPA2 BAG6 EZR MTX1 CDK5RAP2 LTB TCEA3 LGMN CTSS SCGB1A1 BZW1 ERP29 TMX2 RNF5 FDX1 HNRNPH1 UTP11 NDNF COX6C ZNF652 IL1RAP CYRIA SLC17A5 SAXO2 SRGAP2 DLEC1 SMIM29 RPS6KB2 ADM BATF PDAP1 CHCHD10 RNF213 PPP2CA HES4 PARVG NTHL1 WDR1 ZCCHC17 FAR1 ASAP1 FAM3B ELOB ARFIP1 MMP7 ARMH1 BIRC6 ANXA2 RAB27A MAP1LC3A CSF1R LITAF KCNAB2 ARAP1 WWP2 PRXL2A MPST NDUFA12 AVPI1 HNRNPUL1 SF3B4 LCP1 MORF4L1 GCSH NBEAL1 ANKLE2 FABP3 FABP4 SEM1

Column: 41588_2024_1702_MOESM4_ESM.xlsx-Table_S5-Unnamed_1
Genes (2041): SZRD1 RHOBTB2 LIMCH1 PDCL CST6 LNPEP CTSC HLA-DOA IST1 SEC61A1 PI4KA TCIM CORO2A EID1 NCKAP1 CIAO2B DHRS1 LCP2 EFR3A POLE4 KIF2A UQCC4 EPCAM PEX14 FAM13A HNRNPUL1 ARL6IP5 HPS4 NAXE TGM2 CTSS ARAP1 KIF1B PELO WBP1L LXN PCGF1 SNAP23 SLC39A6 QTRT1 EDEM3 ZNF487 TMBIM4 ABHD11 FKBP1A HM13 ANKRD36C PROCR TAGAP TMEM232 NPEPPS TP53INP1 LRRIQ1 TTC39C HLA-DRB1 LAP3 DYNLT1 SYNCRIP CLEC10A HMCES ZNF331 HS3ST1 YPEL5 PRXL2A CLEC4A ELOB AKIP1 SORL1 CBX3 SRP72 RAMP2 ZNHIT1 EPAS1 SSR1 ADAM10 MLLT10 C5AR1 TBC1D1 UBR2 DDX17 VAMP3 SIPA1L1 COA1 ALDH3A2 CRK CD48 AHCY CCDC66 PLEKHM1 BRD2 CTR9 PSMF1 PDCD4 BIN1 ZDHHC16 HMGCR MORC3 JUN TGIF1 LITAF ADM PFKL PACSIN2 DDAH2 CLEC12A GOLGB1 DNAL4 CALD1 CCAR2 GALNS MNAT1 PDLIM4 MAP3K5 ITGA4 PMAIP1 PNKP TSTD1 CD47 TMCO1 METTL23 UBTF RUVBL1 SSBP1 REL ZFP36L2 HDGFL3 SLC25A4 PER2 CGN UQCC3 CST7 SNF8 YWHAB DYNLRB1 IRF3 CKLF OMA1 NEDD9 CTSD METTL21A TMEM45A RNF146 EVL ZNF652 SRSF1 HDDC2 ZEB2 KLHDC9 TUT7 ERF XRN2 ANAPC7 RUSC1 CFAP95 SLC17A5 SRP14 MALSU1 NUDT1 NSMCE4A SRPK2 MUC5B MUC16 PDE8A TMEM179B HACD1 IQGAP1 IFT43 DCUN1D1 GPX3 GCC2 ANKRD54 DNAJB13 DECR1 CRELD1 ELL2 LTA4H ZNF609 TMX2 GPBP1L1 GSTA2 ARIH1 POLR2A CFAP126 NELFB GRK6 CCT7 UACA FAM174C RASAL2 SEMA4D SCAMP4 CFAP43 HSD11B1L PDIA4 TIMCC PEX11B VPS26B ADA2 ABHD12 KPNA6 RPA1 RPS6KA1 VMO1 NUB1 HRH2 PPP1R42 NCOA1 ERVK3-1 TOMM34 KIF1C RB1 FLVCR2 NR4A1 TEN1 A2M CCDC25 EIF6 RHOT1 SLC66A2 MXD1 FAF1 UPF3A GSAP CD53 PTTG1 SLC7A5 EGR1 NME5 PARP9 FAM3B BPTF GRK3 PLXNB1 APOBR SF1 MGST2 HPS1 KDM2B PSPC1 MAD1L1 S100A4 DPEP2 RBX1 FGL2 PDE4D C3 PLIN2 HAVCR2 FSTL1 PLA2G10 NDNF PTPA SOCS3 STK3 LILRA5 TMA7 AFTPH FARS2 ZC3H18 RIIAD1 C1orf162 CCDC125 MAP1LC3A CD33 TMEM138 CCND1 CDC42BPA FLNB SBNO2 ACTL6A ABCF1 DUSP1 WWP2 ADGRF5 CHCHD10 VTI1B PJA2 SERPINA1 SNX24 CAMTA1 IFT88 UBC ARL14EP SKIC8 LRP10 TAF1B STAT3 ADRB2 DDIT4 MYO9A DNAH10 ANKRD26 ZMYND11 KRR1 OTULINL JAZF1 ZDHHC21 POLR2I NEBL TFF3 SUPT4H1 BCL9L YTHDF1 WDR74 CISH GLDN PCM1 FAM32A FADS1 ZNF791 TMEM131 ERP29 BCKDHA ERLIN1 PIN1 DOCK8 GPN3 SPEF1 EXOC4 RGS16 DPYD UTP6 RAPGEF1 AP2A2 MANF NIBAN1 AZI2 CST3 SAA1 ZBTB16 LRRFIP2 DMXL1 ODAD4 RNF220 CHCHD7 SPON2 IER5 RAB27B TM2D3 CCDC91 RIN2 AIDA CNN2 LMBRD1 ARHGAP1 TMEM263 CHST11 PIP TLR2 PRPF38A SLC30A9 FPR1 CLIC6 RHOF PFDN5 NUP107 DPM2 AFDN IVD AGTPBP1 KBTBD2 VPS35 DNAI1 CSRP1 TPP2 TKT MBP S100A10 ATF7IP PEX2 PPP1R9B HLA-DMA SLC25A38 TMEM208 CEP164 TMPRSS2 HSPA8 MPZL1 SNX7 ARPC2 JPT1 ST14 CRYBG1 HMGN4 NME4 ATP2C1 ARHGAP24 CDKN2A TMC5 LRRFIP1 RILPL2 GNS IL32 TMEM160 ENY2 RCOR1 SPATA33 DRC2 KCNAB2 COQ2 WASHC1 PRDX2 NEK1 YIF1A ABO DCPH1 HIGD2A COX16 TRIM29 GOLGA4 GIMAP4 STK32C MCM5 BACE2 PDCD2 CLEC4E RALA ITCH TBC1D8 CHD1L RRN3 SLCO2B1 POLR2L ATP11A PAICS CLDN18 AVPI1 YTHDC2 TMEM38B LKAAEAR1 COIL CYP1B1 SEC63 LIMD2 ASS1 PEAK1 NDUFAF2 PLAUR TMEM170A FRA10AC1 STARD3NL LTV1 ARMH1 JUP DNAJB6 DGLUCY CPLANE1 MFSD1 MAFB NRP2 SRP9 WIF1 IGFBP5 HMGXB3 ELF2 OCIAD2 DPY30 GINM1 AGER SREK1IP1 CD74 LUC7L2 TXN PBX1 HNRNPU EVI5 GEM WRAP53 EIF4G2 ZFAND3 USP53 PAIP1 RIPK2 CLDN1 TIMM8B PLTP RYK GET4 PRKCE SIDT2 CFH QDPR HMGN2 CD38 CDHR3 TMEM97 PGD SURF6 ADISSP SGCE CASP1 MAFF CALML4 PANK2 SFT2D1 AHI1 CCDC28A FOS C16orf89 TAOK1 ALDH3A1 CD163 CD58 HSD17B6 C10orf95 METAP1 ARMC3 ATG12 ARPIN PEX39 METRN CDC37 CTNNBL1 DYNC1LI1 PCNP TFPT SERPING1 ST13 S100A13 BCL10 SHTN1 SIL1 NKG7 RNF5 XRCC1 ARID4B SLU7 IPO7 BTG3 TMEM87A KLK10 BRWD1 DCAF7 PARP8 STK33 SELENOS UBXN11 BST2 TMEM33 GLRX2 PHYH CHTF8 RNASET2 SEPHS2 SFXN3 SNRNP35 CFL2 SIRPA SPAG8 SNRNP200 PRR14 PRKCI AGR2 PFN2 HBP1 CNDP2 LDAF1 FHL2 EHD1 SMIM29 TTC39B GABARAPL1 CTCF CPNE3 CD320 METTL9 SH3BP4 SNRPN CLCN3 HDHD3 WLS RBBP8 SECISBP2L DMAP1 USP10 CALCRL DDX50 NCOA2 RAD9A MARCHF5 COL1A1 UNC50 ATP6V0E2 TMEM223 LAMP3 PLEKHO2 PDK4 CCDC12 LTC4S EIF3A NDUFB10 CBR1 CHCHD2 SNAPC1 WDR11 EHF DENND5A CTSB CCT3 SYTL3 HES4 NKAPD1 ARID4A AQP5 LIMS2 MFAP1 DIMT1 TMUB2 KDM6B LIPA NFKB1 LILRB4 NEK5 JMJD8 CD36 EFNA1 SPAG9 CYBRD1 ICAM2 COQ5 LST1 HELZ TRAPPC12 THUMPD3 RAB5C SRSF5 ANXA2 CAPZA2 CDK11B DRC10 RNF4 COQ8B POLR2K SLC31A2 AP1G2 CCT8 WDR38 NUBP2 WDR6 LRRC47 NIT1 LMO3 TSPAN13 DNAJC1 DNAL1 SLC35E3 ANP32E GAK SLC52A2 GALNT3 SUSD2 CENPX RAD50 PTAR1 CCDC57 KIAA0232 DMBT1 GIPC1 APOC1 COQ7 ORMDL1 TMEM184B IRF6 HSPA1A ANKRD44 CYB5A CCL5 MCEMP1 TSPAN1 ATR ST3GAL5 CLTB LRRC34 NFIB MED4 SERPINB6 UBE2L3 EHD4 IGFLR1 REEP3 RRM2B CYRIA IL1RAP TMEM256 GCSH SLC44A2 TMEM123 ARHGAP9 STX2 IGFBP2 IKZF1 SLC36A4 GUCD1 TST DTNBP1 RAB27A ATE1 GLTP ZKSCAN1 ACKR3 ID2 VPS37C PPIC ISCA2 PLEKHB2 PPP1R18 TSGA10 H1-0 SDCCAG8 IL1R1 SF3A2 NSD3 DYNLT2B COX20 PLEKHA5 MAP9 PLAC8 CNIH1 GSN MACC1 CTSW NRGN BATF EBNA1BP2 CERT1 PCF11 LCN2 CYP4X1 SFSWAP S100A12 IQGAP2 SELENOM ACSL5 PIH1D2 MYCBP CD247 CXCL16 CTBP2 UCHL5 NDUFV3 ANAPC4 OAZ1 RBBP6 RNASEH1 RMC1 LAMC2 SMPD1 SNRPB DENND1B FABP4 PLCB2 AKR1C2 CARS2 ETFA USF2 B3GALT4 SPCS1 SPAG17 IMP4 MPC1 CD164 LIAT1 PPA1 NHERF1 SPATA18 POR TPM1 SLC12A7 TAF10 TBC1D14 NUDT22 CCNT1 ITGAL HNRNPH1 KLF6 YBX1 USP36 PLEK TJP1 EML4 A4GALT CCDC33 ST6GAL1 CLPTM1L MDH1 NPDC1 MACROD2 IFT57 BIRC3 NUCB1 ENTPD1 ZCRB1 NCOA4 PFKFB3 CYBC1 ANKRD28 RAC2 MED13L FN3K IL1RN ST8SIA4 ZBED11 PABPC4 TXLNA RHOG MPPE1 MKNK1 DNAH5 CLEC2B ARRB1 ENG MMP7 PPP2R3C PRKACA STX7 GPRIN3 CLIP4 STN1 STAB1 ANKRD65 IFT54 BLTP1 TM9SF1 NUP98 DYNLL1 CKB FAM168B DNAI3 SFTA2 WTAP C3AR1 ZNF267 FAM204A PYGB RASGRP2 SUGT1 TMEM67 NLRP3 PPIL4 GALNT11 LPIN1 DYNC1LI2 COMMD9 UBAP2 PDLIM7 CHMP5 SPPL3 INTS10 RAMP3 NDUFAB1 GGCX TMEM50A THUMPD1 CABCOCO1 METAP2 POLD2 SMYD2 MVB12A SELENOW KIF16B DYNLT5 ADD3 ANKRD66 SPIDR WASHC2A ITM2B IQCB1 THEMIS2 GMIP RSRC2 CH25H TNNI2 MAP1B PARVA SKAP2 PHF11 TSPAN14 TOGARAM2 ELAC2 CD82 PFDN4 HUS1 LGMN ZNF106 RAB2A PATL1 STX10 FAM174A RELA CHRAC1 IVNS1ABP CLEC14A PSMA5 EMC7 ZNF581 FAM110A TNFRSF1A DGUOK STEAP3 CRLS1 UGP2 SEMA4B AIF1 ATXN2 NDEL1 NSUN2 ETFB BSCL2 CMTM3 RFTN1 TCIRG1 AGAP3 ADAMTS1 FLII LMAN2 TTC21A CCDC24 RNF213 PSAP SF3B4 WASHC3 R3HDM4 PDCD6IP HIBADH LSG1 ANXA6 DLEC1 CRYBG3 GM2A JAK1 NAGK IGFBP3 FIP1L1 POLR3K HERC4 SOCS6 TRA2B AGTRAP HMGN1 GSTP1 WDR1 PYGL VPS53 PLPP3 HACD3 SAXO4 CCDC137 TP53BP1 CLIP1 HSD17B11 CREBZF CEBPB CAPSL GNB4 WDR26 VEZF1 TMC4 TEKT2 TMEM70 RUFY3 NDUFA12 LACTB AKNA RUFY1 PTBP3 MON1B ZNF24 TRMT10C UNC119 CKS1B ZNF503 SDC4 BOD1 MARCHF10 AKR1C3 JAML SAXO2 SCPEP1 GLMP APOD GPR183 LDLRAD4 COMTD1 VDAC3 REX1BD TBC1D10A PPA2 DOCK10 EZR ATIC EFCAB12 RSL24D1 QPCT MACROH2A1 CTSA TIPARP CIRSR COX7A2L NDRG2 ZDHHC1 SPATA13 AGFG1 TRAF7 UBXN10 SERPINE1 CDH5 KXD1 BCL6 RSPRY1 MTMR2 KLC1 NTMT1 ZFAND2B POLK PSD3 CFAP276 FDPS FAM111A PHLDA2 ZMYM5 INSIG1 VIM RHPN2 FBXO9 CMTM6 TNS1 GLO1 ACAA2 SLC2A3 ARFRP1 MT1F FLOT1 CAPRIN1 MYO9B ADAM17 PIGX NABP2 SNRPD2 RPRD2 IGF2BP2 KIF19 MLX RNF14 IL18 USE1 BRAT1 SPG11 EPN1 DST CAV1 BZW1 EFCAB14 NOTCH2 NOP53 CCDC80 HERPUD1 RPS6KB2 CD84 SLC11A1 C1orf174 NQO1 OAS2 FIBP FAM221A CDK13 DRC11 MORF4L1 TP53BP2 OXSR1 CACNA2D2 U2AF2 MAPK1IP1L PRMT2 PRAM1 STOX1 ALYREF CIMAP3 DPYSL2 TMEM230 TMED5 PON2 LRIF1 CRTAC1 ARL4A TRIP6 SRGAP2 TMEM176A SEM1 HNRNPH3 ID4 SIKE1 SDSL SFTPB NCF1 ACVR1B CRIP2 XBP1 MTHFD2L SGK3 KDSR HSD3B7 TDRD3 POLDIP3 ARL8B ECD DDX5 DNAJC19 EMC10 ALDH9A1 CCL18 PAGR1 EIF2AK2 ATP1B3 ITPKC ATP1A1 VPS13A FANK1 FOXN3 WASHC5 GPS2 BHLHE40 RHOBTB3 LRRC51 RBPMS DHRS3 NDUFA2 RNASEH2C ZNF706 TSPAN15 CRIPT NFIL3 CPM CLDN3 C11orf98 LARP4B COMT MFGE8 NRBF2 SPRY1 TTN MOSPD3 ATP2C2 NIP7 SPSB1 TSEN15 BBX SF3A1 PLS1 CCDC174 CAVIN2 SMIM7 TVP23B MAP1LC3B CCR1 PIK3R1 LMO2 CDC42EP3 NEK6 SSRP1 TRIM27 LCP1 FBXW9 CGGBP1 CCDC90B USP8 HSPD1 CLTA MFSD11 MARF1 ME2 NHSL3 COMMD2 BTG2 CD55 ARL6IP1 AK9 TCEA3 ANKRD39 GLIPR2 SH3BP2 IRF1 MAPK10 MED24 NLRP1 SLC8B1 SCD FABP6 HADH MOB4 NDUFC2 MS4A7 NDUFA8 NOP14 CIMIP6 ZNF800 FDX1 COMMD6 NELFA PKIB CLN8 CLEC7A KPNA4 SERPINF2 LMO4 SLC39A10 PTPRC MAN1B1 GKN2 STING1 MGAT2 VPS29 PDAP1 LGALS2 CFAP221 MYL12A RFC2 ATP5PB NOP10 RDH11 PARP1 LMCD1 VWA3B ABHD2 RETREG1 PARP12 ZCCHC17 NFKBIA GSR CSNK1E PTPN18 KDM1B CORO1B CSTB MYO1G CCNI TMEM214 IFNGR2 RAB25 KANSL1 NUDT8 TUBB4B PRRG4 EFEMP1 GPATCH2L LLGL2 ANXA4 HAUS2 TIGAR CFAP141 FYB1 SAR1A YARS1 SNCA IFI27L1 DENND6B TOMM5 ACP5 RGS1 ANK3 TERF2IP SPATS2L RCSD1 APPL2 PSMD6 TSEN54 ERICH3 UBL3 RSPH14 BAG3 UBE2B SMC6 SLC66A3 MAP3K1 PRDX5 MDP1 KLF3 SNX2 MX1 CAMK1 ATP6V1E1 NAPG LSP1 SPTBN1 MSRA HMGB2 SH3BGRL3 EMB BNIP3 CFAP210 FCGR2B GBA1 RAB31 CFAP97 LARP7 MAP3K4 LAMP1 RGCC EXOSC6 DHX9 ARPC5L STK10 KDM7A PRADC1 SNX27 GADD45B C1orf87 GTF2H5 TM9SF2 HNRNPDL PERP TMEM176B ROGDI FGD2 MTRFR CBX1 AMDHD2 GMPPB DHCR24 IFI16 RNF145 TM4SF1 MGP DIP2A PEMT C11orf97 GSDMD SFTPA1 RBM7 SGPL1 API5 SELENOT FHOD1 TACC1 SF3A3 ZNF770 ALG8 SIRPB1 DVL3 EFHD2 PRKCSH MCM7 MAP2K2 PRDX1 ARL4C NMRAL1 ZNF302 MYH14 SH3GLB2 PHYKPL RSL1D1 RBM5 SPA17 SLCO2A1 ATP6V0B HLA-DRA RAB22A BTAF1 ECRG4 CHD6 TUBA1A UROD ATP5PD ZFP36L1 SPTLC2 SNX17 ASAP1 NCK1 COQ9 EPS8 SRGN SYK LRRC26 RNF168 SNX3 EIF2B3 APTX STX4 CLDN7 EIF2AK1 ACP2 SETD7 AAGAB SUPT7L RSRC1 CMTM8 OCEL1 NDUFAF6 DDX60L MGAT1 BNIP3L SEC23B IRF5 LPCAT1 DPP3 FIG4 TACSTD2 LAMTOR1 NFIX TECR TLE5 TMOD3 APOE SLC38A1 PIAS1 HNRNPC PRF1 LAPTM4A CAMK1D SLC25A24 FAM89A BRD4 HIP1 MOK SQSTM1 PTPRB RDH14 RASSF4 TPST1 ANKLE2 SLIRP MTX1 CHCHD6 RTCA SPNS1 CSF1 DLD UBQLN1 RNF139 CD276 CAPN8 KCNE1 GPRC5C HCAR2 CFAP251 C11orf96 BAG6 FARP1 DNASE2 CD300LF WFDC2 CDK5RAP2 LYST ADK HEATR5B EIF4H C9orf72 ILKAP HK3 GTF2H3 KCTD20 IRAK4 SELENON DOCK5 N4BP2L2 LSM10 GANAB NBEAL1 EIF4B PRR13 LRRC41 GGT5 PTDSS1 MSLN CAPG ARHGEF3 MAN1A2 LDHB TMEM11 CALCOCO2 TMEM126B ALPL FBP1 TPBG SUCLG1 SCYL1 LYN AIG1 SUMO3 UFC1 VGLL4 ADAM8 VPS36 CHCHD1 SUCO DUSP18 CHIC2 CASP7 SIGIRR CSTPP1 MED15 TSN C22orf15 IARS2 COX17 CRELD2 PIK3R3 SDHAF3 P4HA2 MTRF1L RHOU CSNK1G3 PLEKHA2 MYO1F PPP2CA SELENBP1 LUC7L3 SLC16A10 AGO2 MAPK1 ERCC3 RXYLT1 C1D CAB39 SMARCA4 GDI2 TMEM69 RELCH TARS1 TSR1 CCN1 CRYZL1 RSPH1 SYNE2 AZGP1 ASL RDX SLC31A1 CASP8 DNAJC30 NAP1L4 SERPINB1 NUFIP2 WBP1 MTFR1L PARP6 HNRNPAB NISCH DSC2 ANXA3 FAR1 OGFRL1 SCP2 SLC25A11 CSNK1G2 CES1 UMAD1 CD302 SLC25A1 ATF7IP2 CCP110 MBD4 SAMM50 RPAP3 C6orf62 CSE1L ROS1 TBC1D10C TADA3 MESD ATG16L2 TNPO3 SCGB3A1 ARFGAP3 CCDC82 KRT15 APH1B ARPC3 CDC25B SNX29 TANC2 PTGES3 KCNJ15 C6orf120 F3 TXNRD1 DMXL2 MCUR1 SLC71A2 YWHAG CUL2 SCGB2A1 MT1X CNBP EIF2B2 TBC1D9 TMEM87B RANBP2 FSAF1 TSPAN8 SLC19A2 MICOS10 COLEC12 COX6C DSP DZIP3 PPP6R3 PALLD AKAP13 SLC12A6 SURF2 CCDC74B GALC MRTFB RIF1 CNOT8 PRKAG1 PBRM1 PRP4K ANKRD12 CLOCK ATP9B MANBA GNA13 NF1 REEP4 VWA1 ZCCHC9 TYROBP UTP11 WHAMM RHOB ELOA NMT1 DBI ARRDC4 COPB1 GGH GLIS3 VSTM2L PFDN6 DBNL DHRS4 OSCAR PPIG BSDC1 ENOSF1 PHACTR2 VPS41 RESF1 SERINC2 H6PD LSM4 GSTZ1 ACSL3 SCGB1A1 RECQL CFAP77 CDC42EP1 MFF HDAC5 STK17A FES RERE IFITM2 MPLKIP NTHL1 TSPAN4 NAGPA REV3L SNAPIN FAM81B KIF27 PARVB ABI3BP TSLIG3C MAL2 ATG3 EI24 LTB OGDH TNFRSF12A NFIA TBC1D23 GIT2 YIPF2 STK17B MECOM RETREG2 PEG10 C1orf122 TRIM4 BAIAP2L1 SLC25A13 TAX1BP3 KIF5B CCT5 DDX6 ITPR1 ARFIP2 GTF2H1 CTNNA1 COX6A1 NNMT MYO5C TTLL10 HBEGF NAMPT MED8 WARS1 RPS6KA5 CXCL2 CMIP CCDC32 MED30 HTATIP2 GIMAP7 SMG5 ELOVL5 TRAPPC8 NTAN1 CRYM ACYP2 LRRC59 SRRM1 EP400 PTPN6 HSP90B1 BST1 PTPN13 SORD MAPKAP1 ZNF644 KMT2C SLX9 RPA2 FCGRT NARF NAAA PLD3 NAPSA LRPAP1 SMIM20 CSNK1D RNASE1 CARD16 ITGB1BP1 BCAM CD52 PID1 ETS2 VAMP8 NME3 MPST LHPP PHACTR1 CBLB SCNN1B RAD23A VAPA NEU1 ALDH1A1 BSG TAF6 PKIG BRAF TOLLIP NBPF14 OPTN DUSP23 NSF MAP6 LSM3 XRCC5 STIP1 CCDC88C PPIE S100A14 GNAS PICK1 KIAA0040 HMOX2 STMN1 ST6GALNAC1 TRIP13 PAWR MAP4K4 DUSP11 MAN2B2 YPEL3 BIRC6 TMEM259 P4HTM VPS13C KAT6A SERPINF1 BICD2 COPS6 MTHFS EPHX1 ATP5MJ TMEM154 SLA POLR1F CD37 RAB32 GOLM1 VCP COXFA4L3 USP14 KRT8 SMAP1 SLC34A2 GSTA4 TLE4 SLPI DNAH6 TMED10 TFPI FOXN2 TM6SF1 CUL1 IFI44 PMM2 NGDN C1GALT1 CLK3 PROM1 SYNGR2 CADPS2 SMG7 CDK4 ASGR1 CAPZA1 STAMBP IMMT ORMDL3 MLEC KCNMA1 NUPR1 PARVG BID DYNC2LI1 HEXB UBE2D1 CSF3R PIM3 OSBPL1A TDG SEC11C WDR82 SNRNP25 SH3YL1 TMED1 THEM4 RP9 RAB34 LAT2 CSF1R MNDA C7orf57 S100A2 TSPO POLR3H FRMD4B GBP1 MPZL2 PDLIM3 CYP27A1 HOOK2 WIPI1 DNAJA1 SAP30BP URM1 TIMP3 PRSS8 MTSS1 CMAS STT3B HAGHL SPAG1 EVA1C UBALD2 ANTXR2 NDRG1 PSMB4 NECTIN2 SYT8 LMNA ERRFI1 ABCE1 LGALS3 PYROXD1 STAT6 THBS1 MKKS BTBD10 DCP2 DDRGK1 NAIP TSC22D1 FHAD1 TARBP2 LAIR1 ABCC3 CFAP157 MYO1B PHAX TCN2 ARF6 UBE2Q2 YWHAZ NFKBIZ PRDM1 TICAM1 PLAU CNOT6L HIF1A ALDH16A1 SNX6 STARD10 TMEM167B PPIL2 RNMT TRAPPC3 PCYT2 TENT5A CCDC180 TOMM40 MLPH RNF11 MLH1 LGALS1 GTF3A BTG1 HSPH1 MEGF9 FLRT3 MYO1E CFAP70 C1QB TTYH3 IMPA2 GNPDA1 EIF3B FAM53C WDR36 NCF2 DAPK1 CRACDL ALOX5 SPEF2 ITGB3BP ATP5F1C SELL ACADM CEACAM6 PITRM1 MIF4GD LAPTM5 EMCN PLPP1 DEF8 GNPAT UQCR11 KRAS TBC1D5 H3-3B C20orf96 GLIPR1 TNFSF13B HILPDA MFSD6 MAP1S VEZT PHPT1 FASTK AK7 RSF1 SPOCK2 OSGEP ZC2HC1A CTBS GYPC ELAPOR1 CBX6 BCAS2 ASRGL1 NMD3 ABRACL FABP3 ALDH7A1 GOLGA7 ST3GAL1 PAPSS1 FILIP1L KIAA0930 TBC1D2 ARFIP1 RRP12 FARSB TPT1 CSTA GUSB AKR1C1 SART1 TTC21B SCAF4 TLE3 CETN3 WASHC4 EIF4A3 IDI1 KATNBL1 AKR1B1 GPX4 RSBN1L GMPR2 STXBP2 SREK1 HMGN3 PTPRF BUD31 ZMPSTE24 RNPEP DCDC2B FLI1 FAABTP SOCS1 CIAO2A FKBP4 RHEB CD59 SNX14 FN1 TES NDUFA10 CFAP44 FCGR2A HK2 GBP2 RPP25L TRIM47 MTHFD2 LPXN CDK17 TCERG1 RSPH9 IFT38 SUDS3 IRF7 CMTM7

Column: 41588_2024_1702_MOESM4_ESM.xlsx-Table_S6-Unnamed_1
Genes (37): RFX1 DLX3 JUND SOX3 ZNF263 SOX17 SMAD2 SOX4 EBF1 HOXA11 PAX7 SOX9 SOX6 SIX4 SOX10 MEF2A PAX8 SCRT1 ZNF264 SMAD3 ERG GATA3 ZBTB18 HOXD12 PAX5 TP53 NKX6-1 NF1 TBP WT1 SOX15 SMAD4 ZNF692 SPIB ZFP3 ETS1 SOX2

Column: 41588_2024_1702_MOESM4_ESM.xlsx-Table_S8-Unnamed_10; 41588_2024_1702_MOESM4_ESM.xlsx-Table_S8-Unnamed_11
Genes (46): FAM13A ABO ZC2HC1A FES MUC16 SMIM7 JAML KANSL1 PEX14 FCGRT AKAP13 NEK6 TNPO3 FADS1 DDX5 MYO9B ANKRD44 IFI27L1 GNPDA1 SCGB1A1 RTEL1 DEPTOR STN1 HLA-DRB1 CHCHD6 SH3BGRL3 IRF5 RERE IQGAP1 CLEC7A BLTP1 CD247 AHI1 KIAA0040 MAD1L1 SPTBN1 BAG6 DSP MUC5B AAGAB CD52 NFKB1 HMGN1 UBXN11 POLR3H TRIM47
